Paper: PMC11110239
Source: Rummagene, which extracts columns of genes from supplementary tables. Genes are given as human symbols even where the study used another organism, and not in the table's order.

Column: 12967_2024_Article_5230.nxml-Table_1-Name
Genes (16): CCND2 BCL2 TGFB1 MMP3 TCF4 CCNB1 TP53 CCNA1 MMP2 CCNE1 APAF1 SNAI1 MMP13 PROM1 AFP BAX
